Gene lists read by software from the paper's tables and supplementary files (Rummagene). Names were converted to human gene symbols, whatever the organism studied; row order is not kept.

Genes (7): KRT1, KRT10, KRT3, KRT4, KRT5, KRT7, KRT9
Column: 41467_2026_75785_MOESM3_ESM.xlsx-Figure1A-E-Unnamed_15

Paper: PMC13598157
